Paper: PMC5424639
Source: Rummagene, which extracts columns of genes from supplementary tables. Genes are given as human symbols even where the study used another organism, and not in the table's order.

Column: bt-25-288.nxml--Gene
Caption: qPCR Supermix (10 μl) and 20 pmol forward and reverse primers (1 μl each) (**Table 2**)  Sequences of CYP2C9, 3A4 and OATP transporters primers used for qRT-PCRCYP2C9CYP3A4OATP1B1OATP1B3OATP2B1GAPDH
Genes (6): CYP2C9, CYP3A4, GAPDH, SLCO1B1, SLCO1B3, SLCO2B1
